Gene lists read by software from the paper's tables and supplementary files (Rummagene). Names were converted to human gene symbols, whatever the organism studied; row order is not kept.

Genes (197): ABCC1, ABCF1, ACIN1, ACLY, AHNAK, APC, ARHGDIA, ARHGEF11, ARID3A, ATP2B1, ATXN2, AXIN1, BAD, BCL3, BICC1, C19orf33, C9orf78, CAVIN1, CBX6, CCDC43, CDK13, CDK17, CEBPZ, CEP170, CNOT12, CRAMP1, DAXX, DDX24, DDX39A, DDX3X, DDX54, DIDO1, DLG1, DPYSL2, DRC8, DTX3L, EDC4, EEF1D, EHBP1L1, EIF2S2, ELF4, EML4, EP400, EPHA2, EPS15, FIP1L1, FKBP15, FNDC3B, GALNT7, GOLGA4, GPATCH8, GPRIN1, GSK3B, GTF3C1, HDAC1, HELZ, HERC2, HMGN1, HNRNPM, HP1BP3, HUWE1, ILF3, INAVA, INO80C, IRS1, IRS2, IWS1, JUP, KANK1, KANK2, KAT6A, KDM2A, KIF4A, KMT2A, KMT2D, KRI1, LARP4B, LIMCH1, LUZP1, MAP1B, MAP7D1, MARCKS, MBP, MCM10, MCM3, MCRIP1, MFAP1, MICAL3, MTUS1, MYCBP2, MYO9B, NAP1L4, NDUFV3, NIBAN2, NOP53, NOP56, NRBP1, OSBP, OSBPL11, PABIR1, PALLD, PARN, PARP12, PATJ, PDS5B, PHF6, PHLDB1, PKN2, PLEKHA5, PLEKHG3, PML, PMS2, POLR1G, POLR2A, POLR3E, PPFIA1, PPP1R12A, PPP1R14A, PPP1R3D, PPP1R9A, PRPF38B, PTK2, RAI1, RB1, RBL1, RBM5, RBM6, RBMX, RETREG2, RPS6, RRP12, RSL1D1, SACK1G, SACS, SAFB2, SAMHD1, SASH1, SEMA4B, SF3A1, SF3B1, SH3BP4, SHB, SLC35B2, SLC3A2, SLTM, SMG9, SNIP1, SNW1, SORBS3, SP100, SP110, SPEN, SRRM1, SRRM2, SRSF1, SRSF6, STAT1, STAT3, STK39, SUDS3, SUGP2, SURF6, TACC1, TANC1, TCF7L2, TCOF1, TGS1, THOC2, THRAP3, TMPO, TNS4, TOP2B, TRAFD1, TRIP12, UBE2O, UBR4, UBR5, USO1, USP20, USP54, UTP3, VAMP4, VPS51, WASHC2C, WASL, WDR62, WEE1, WIPF2, YAP1, ZC3H13, ZC3H18, ZC3H4, ZC3HAV1, ZNF609, ZNF800, ZNRF2, ZRSR2
Column: pnas.2412990122.sd02.xlsx-IFNa2_4h_PHOSPHO-GENE_NAMES

Genes (166): AAK1, ABL2, ACIN1, AFDN, AHNAK, AKT1S1, ALDH1A1, ALKBH5, ANKS1A, ANXA2, ARHGAP39, ARHGEF12, ARHGEF28, ATRX, BAD, BBX, BCKDHA, BOD1L1, BRAF, BRCA1, CABLES2, CAMSAP1, CCNL1, CDC23, CDK13, CDK5RAP2, CDYL, CEP170, CEP170B, CHAMP1, CHD3, CHD8, CIC, CLSPN, CNOT12, COASY, CRK, CTNND1, CWC22, DCAF1, DENND4C, DNTTIP2, DST, EEF2K, EGFR, EIF4G1, EPB41L1, EPB41L4A, ERF, EZH2, F11R, FAM76B, FLNB, FOXK1, GAPDH, GATAD2B, GCLC, GIT1, GRB7, GTSE1, H1-3, HBS1L, HDGFL2, HMGA1, HNRNPC, HNRNPK, HSPB1, IBTK, INCENP, IRS2, JUND, KANSL3, KDM2A, KIF4A, KMT2D, LARP1, LARP4B, LIG1, LPP, MACF1, MAP1S, MAP7D3, MINK1, MLLT6, MOCS2, MSANTD3, MSL3, MTCL1, MTUS1, NCKAP5L, NDRG1, NDRG3, NFAT5, NFATC2IP, NMD3, NUMA1, PABIR1, PATL1, PFKFB2, PHACTR4, PHLDB1, PHLDB2, PKN1, PLCB3, PLCD3, PLEC, PPP1R12A, PTPN13, PUM1, R3HDM1, RAD51AP1, RAF1, RAPGEF2, RBM12, RBM15, RCC1, RICTOR, RIN1, RPS6KB1, RRP1B, SEC16A, SET, SETX, SF3B1, SFSWAP, SH3BP4, SIPA1L3, SPHK2, SPTBN1, STAT1, STAT3, STAT4, STAT5B, STAU1, SVIL, SYNE1, SYNRG, TAF4, TANC1, TBC1D10B, TBC1D4, TMPO, TNS3, TNS4, TP53BP2, TPX2, TRA2B, TRIM28, TRIO, TRIP12, TSC2, TSLIG2, UBE4B, URI1, USP43, UTP20, VAPA, VIM, VPS13B, WDR7, WRAP53, ZBTB21, ZDHHC5, ZNF148, ZNF219, ZNF704
Column: pnas.2412990122.sd02.xlsx-IFNb_30min_PHOSPHO-GENE_NAMES

Genes (617): AAAS, AAK1, ABCC1, ABCC2, ABCC3, ACACA, ACIN1, ACLY, ADD1, ADD2, ADSL, AEBP2, AFAP1, AFDN, AFF1, AHNAK, AHNAK2, AKAP11, AKAP12, AKAP13, AKIRIN2, AKR1B1, AKR1B10, AKR1C1, AKR1C3, ALKBH5, ALS2, ANAPC1, ANKRD17, ANLN, ANXA2, APC, ARFGAP2, ARFGEF2, ARHGAP1, ARHGAP12, ARHGAP17, ARHGAP21, ARHGAP23, ARHGAP39, ARHGAP5, ARHGEF1, ARHGEF10, ARHGEF11, ARHGEF12, ARHGEF18, ARHGEF28, ARL6IP4, ASH1L, ATAD2, ATF7, ATG13, ATG16L1, ATG2B, ATP11C, ATP2B1, ATRX, BAD, BAG3, BAG6, BAIAP2L1, BANF1, BASP1, BAZ1A, BAZ1B, BAZ2A, BBX, BCAS3, BCL3, BCR, BIRC6, BMS1, BPTF, BRAF, BRD1, BRD2, C19orf47, C2CD5, CAAP1, CAMSAP1, CAMSAP2, CANX, CAPRIN1, CARMIL1, CASC3, CAVIN1, CBX4, CBX8, CCDC6, CCNH, CCNL1, CD2AP, CDC23, CDC5L, CDCA3, CDK11B, CDK12, CDK13, CDKL5, CDV3, CEP112, CEP170, CEP170B, CHAMP1, CHD4, CHD9, CIC, CLASP2, CLK2, CLK3, CLMN, CNKSR2, CNOT12, CNOT4, COASY, CPEB4, CRAMP1, CRK, CRTC1, CRTC3, CRYBG3, CTCF, CTDSPL2, CTNND1, CTPS1, CTTN, CTTNBP2NL, CYB5B, DCP1A, DCP1B, DCTPP1, DDX42, DDX46, DDX50, DDX54, DDX55, DDX59, DEK, DENND4A, DENND4C, DENND5A, DENR, DGCR8, DHX29, DIDO1, DKC1, DLG5, DMTN, DNM1, DNMBP, DNTTIP2, DOCK5, DOCK7, DOT1L, DSP, DVL3, DYNC1LI1, EDC3, EDC4, EEF2K, EFTUD2, EGFR, EHBP1L1, EIF2S2, EIF3A, EIF3B, EIF3CL, EIF4B, EIF4EBP1, EIF4G1, EIF4G3, EIF5B, ELF1, EML3, EP300, EP400, EPB41L1, EPHA2, EPS15, ERBIN, ERCC6L, ERF, ESCO2, ESYT2, EVL, EXOC4, FAM114A2, FAM117B, FAM193A, FARP2, FCHO2, FERMT2, FGD6, FHOD1, FIP1L1, FKBP15, FLCN, FLII, FLNA, FLYWCH1, FMNL1, FOSL2, FOXK1, FOXK2, FYRD1, G3BP2, GAPDH, GARRE1, GATAD2B, GBF1, GFPT1, GIGYF1, GIGYF2, GIT1, GOLGA4, GON4L, GSK3A, GSK3B, H1-3, H1-4, H1-5, HACD3, HDAC1, HDAC4, HECTD1, HELB, HELZ, HGSNAT, HNRNPA1, HNRNPH1, HNRNPH3, HNRNPK, HSPA1A, HSPB1, HUWE1, IBTK, IFT38, INCENP, INF2, IRF2BP1, IRS1, IRS2, ITPRID2, ITSN2, JPT1, KANK1, KAT6A, KAT7, KCTD1, KCTD15, KDM2A, KHDC4, KIF13B, KIF18B, KIF23, KIF4A, KLF10, KMT2A, KMT2D, KTN1, LARP1, LARP4B, LARP7, LCOR, LIG1, LIMCH1, LIMD1, LIN37, LMNA, LMNB2, LMO7, LPP, LRRC47, LRRFIP2, LSM14A, LSR, MAF1, MAGED2, MAP1B, MAP3K11, MAP3K21, MAP3K7, MAP3K9, MAP7, MARCKS, MARCKSL1, MARK3, MASTL, MATR3, MAVS, MBD1, MCM2, MCM3AP, MCM4, MCRS1, MEF2D, MEPCE, MIA2, MICALL1, MIDEAS, MINK1, MISP, MKI67, MLLT6, MLPH, MOCS2, MPDZ, MPRIP, MTCL1, MTDH, MTFR1, MTMR10, MTSS2, MTUS1, MYBBP1A, MYC, MYCBP2, MYO1E, MYO9A, NAV3, NBEAL2, NCAPG, NCK1, NCKAP5L, NCOA3, NCOA6, NCOR1, NCOR2, NDRG1, NDRG3, NEDD4L, NELFE, NF1, NFATC2IP, NFIC, NHERF1, NHS, NHSL1, NIBAN2, NIFK, NOB1, NOP2, NOP53, NOP56, NOP58, NSD3, NUCLEOLIN, NUMA1, NUMBL, NUP153, NUP188, NUP214, NUP88, OSBPL3, PABIR2, PACS1, PAK4, PALLD, PANK2, PARD3, PARP12, PARP4, PARVA, PATL1, PCBP1, PCBP2, PCDH9, PCF11, PCIF1, PCLO, PCM1, PDCD4, PDE4D, PDLIM2, PDS5B, PEA15, PEAK1, PHACTR2, PHACTR4, PHC1, PHC3, PHF23, PHF6, PHKA2, PHLDB2, PI4K2A, PI4KB, PIAS1, PIKFYVE, PLEC, PLEKHA3, PLEKHA5, PLEKHA6, PLEKHG3, PNISR, PNN, POGZ, POLA2, POLDIP3, POLR1G, POLR2A, POM121, POM121C, PPFIBP2, PPIL4, PPIP5K2, PPP1R10, PRAG1, PRKAB2, PRKACG, PRKRA, PROSER2, PRPF3, PRR12, PRRC2A, PRRC2B, PSMC4, PSMF1, PTDSS1, PTK2, PTPN12, PTPN23, PUM1, PXN, R3HDM1, R3HDM2, RAB11FIP1, RAB3GAP1, RABGAP1, RAD23A, RAD51AP1, RAI1, RAI14, RALGAPA1, RALGAPB, RALGPS2, RANBP3, RANGAP1, RAPGEF1, RAPGEF2, RAPH1, RB1, RBBP6, RBM14, RBM22, RBM33, RBMS2, RC3H1, RECQL5, REPS1, RETREG3, RFC1, RFX7, RHBDF2, RICTOR, RIF1, RING1, RIOK2, RNF113A, RNF20, RPLP0, RPLP2, RPRD1B, RPS6, RPS6KA4, RPTOR, RRBP1, RRP1B, RSF1, RSL1D1, RTN4, SACK1G, SACS, SAFB, SAFB2, SAMD11, SAMD4B, SAP30BP, SART1, SCAF1, SCAND1, SCAP, SCRIB, SDAD1, SEC16A, SENP3, SFSWAP, SH3BP4, SH3BP5L, SH3RF1, SHROOM1, SHROOM3, SLC19A3, SLC30A1, SLC4A2, SLC9A1, SLK, SMARCAD1, SMC3, SMCR8, SMG9, SNRPA1, SNTB2, SORBS3, SOS1, SP1, SPAG9, SPINDOC, SPTBN1, SQSTM1, SRCAP, SRPK2, SRRM2, SRSF6, SSB, SSH3, STAT1, STAT3, STAT5B, STK11IP, STMN1, STRAP, STRN, STRN3, SURF6, SVIL, SYNM, SYNPO2, SYNRG, TACC1, TACC2, TAF15, TANC2, TBC1D10B, TBC1D14, TBC1D17, TBC1D2B, TBC1D4, TBC1D5, TBC1D9B, TCF12, TGOLN2, THRAP3, TJP1, TK1, TLE3, TMEM132A, TMEM238, TMEM51, TNRC18, TNS3, TNS4, TOM1, TOP2A, TOP2B, TOX4, TP53BP1, TP53BP2, TPT1, TRA2A, TRERF1, TRIM16, TRIM33, TRIM47, TRIO, TSC2, TSLIG2, TTC28, TTC7A, TTK, TWF1, UBA2, UBE4B, UBR4, UBR5, UBXN1, UGP2, ULK1, UNK, UPF3B, URI1, USP34, USP42, USP43, USP6NL, USP8, VIM, VPS54, WASHC2A, WASHC2C, WDHD1, WDR62, WIPF2, WNK1, WRAP53, XRCC1, YAP1, YBX1, ZBTB21, ZC3H11A, ZC3H18, ZC3H4, ZC3HC1, ZDHHC5, ZEB1, ZFHX3, ZFR, ZMYM2, ZMYND8, ZNF446, ZNF609, ZNF639, ZNF768, ZNF830, ZRSR2, ZZEF1, ZZZ3
Column: pnas.2412990122.sd02.xlsx-IFNb_90min_PHOSPHO-GENE_NAMES

Genes (192): ABCC1, ABCC2, ACIN1, AHNAK, AKIRIN2, ALKBH5, ANKHD1, AP3D1, ARHGAP1, ARHGAP12, ARHGAP21, ARHGEF11, ARHGEF12, ARK2N, ARL6IP4, ASAP1, ATP2B1, BAD, BAG3, BCL3, BCLAF1, BRD1, BRD9, BUD13, CAPRIN1, CARMIL1, CAVIN1, CCDC9, CCNL1, CDC42EP4, CEP170, CHAMP1, CHD3, CLASP1, CTR9, CUX1, DCLRE1C, DDX21, DDX39A, DIDO1, DRC8, DSP, DTX3L, DYNC1LI1, EDC4, EHBP1L1, ELF4, EML4, EPB41L1, EPHA2, ERRFI1, FAM117B, FANCD2, FGD1, FOSL2, GATAD2A, GATAD2B, GPATCH8, GRIPAP1, GSK3A, GSK3B, HACD3, HDAC1, HDGFL2, HELZ, HERC1, HNRNPM, HSPB1, HTATSF1, INAVA, IRS2, JMJD1C, KANK1, KCTD1, KDM1A, KRI1, KSR1, LIMCH1, LMNB1, LMO7, LSR, LUC7L, LUZP1, MAP3K2, MAP4, MBD1, MCM6, MCRIP1, MED19, MIA2, MICALL1, MIDEAS, MKI67, MTUS1, MYBBP1A, MYCBP2, NAB2, NAP1L4, NHSL3, NUMA1, NUP107, OGFR, PACSIN3, PALLD, PARP12, PATL1, PBRM1, PCF11, PDE4B, PDS5B, PHACTR4, PKN2, PLEC, PLEKHG2, PML, PNN, POLR1F, POM121, PPP1R12A, PPP1R3D, PROSER2, PRP4K, PRPF38B, PRRC2C, PSMC4, RAI1, RALGAPA1, RANBP2, RBBP6, RBM25, RBMS2, RELCH, RPS6, RPS6KA1, RSL1D1, RSPO3, RSRC2, SAMHD1, SASH1, SCAF1, SEMA4B, SH3BP4, SHKBP1, SIPA1L3, SLX4, SMG6, SNIP1, SP100, SP110, SPAG9, SRCAP, SRRM1, SRRM2, SSB, STAT1, STAT3, STAU1, STIM1, STK10, SUZ12, TACC1, TBC1D4, TCF7L2, TCOF1, THRAP3, TNS3, TOE1, TOR1AIP1, TRAFD1, TSC1, TXLNA, UBE2O, UBR4, ULK1, USP11, USP37, USP54, WAC, WASHC2A, WASHC2C, WDHD1, WDR62, YAP1, ZC3H4, ZC3HAV1, ZFP36L2, ZNF217, ZNF318, ZNF800, ZNRF2, ZRSR2, ZZEF1
Column: pnas.2412990122.sd02.xlsx-IFNb_4h_PHOSPHO-GENE_NAMES

Genes (222): ACIN1, AHNAK, AKAP12, AKIRIN2, AKT1S1, ALKBH5, ANAPC2, ANKRD17, ANTXR1, ANXA2, AREL1, ARHGAP12, ARHGAP21, ARHGEF16, ARHGEF28, ATP7A, BAD, BAP1, BMP2K, BOD1L1, BRD2, BRD4, C2CD5, CABLES2, CASKIN2, CBX4, CCDC88A, CDC23, CDC42EP4, CDK12, CEP170, CEP170B, CEP192, CHAMP1, CHD3, CHD9, CIC, CIT, CLIP1, CNN3, CREBBP, CRTC2, CTNND1, DAXX, DCP1A, DDX21, DDX42, DENND4C, DOCK7, DPYSL2, DTL, EIF3B, EPB41L1, EPS8, EXOC4, FAM117B, FCHO2, FHOD1, FOXK1, GAS2L1, GDAP1, GIGYF1, GIT1, GPRIN2, GRB10, GSK3B, GTSE1, HBS1L, HCFC1, HDGFL2, HNRNPLL, HSPB1, IBTK, IRS2, JUND, KDM1A, KDM2A, KIF23, KIF4A, KMT2D, LARP1, LARP4B, LARP7, LRCH4, LRP6, MACF1, MAF1, MAGI3, MAP1A, MAP7D3, MARCKS, MET, MINK1, MLLT6, MPRIP, MRTFB, MTSS2, MYBBP1A, MYL12A, NACA, NAP1L1, NAPRT, NBAS, NCOA7, NDRG1, NDRG3, NMD3, NOP58, ORC2, OSMR, PABIR1, PACS2, PAK4, PALLD, PARD3B, PARP4, PATL1, PCBP1, PCNP, PCNX3, PDCD4, PDLIM5, PFKFB2, PHIP, PHLDB2, PLEC, POLR2A, PPP1R13L, PPP1R14A, PPP1R3D, PROSER2, PRRC2A, PTPN12, PTPN13, RAB11FIP1, RABL6, RAI14, RALGPS2, RAVER1, RBL2, RBM34, RERE, RICTOR, RNPC3, RPRD2, RPS6KB1, RRN3, RRP1B, RSL1D1, RSPO3, RTKN, RTN4, SART1, SEPTIN9, SET, SF3B1, SF3B2, SFSWAP, SH3BP4, SHB, SHROOM3, SIPA1L1, SIPA1L3, SLC4A7, SLF2, SNX15, SOS1, SPEN, SRPK1, SRRT, STAT1, STAT3, STAT4, STAT5B, STK39, SVIL, SYNPO, SYNRG, TBC1D4, TCOF1, TEPSIN, TFIP11, TFPT, TJP2, TMPO, TNRC18, TNRC6B, TNS3, TOR1AIP1, TP53BP1, TPD52L2, TPX2, TRIM33, TRIO, TRIP11, TSC2, TSLIG2, TUBA1B, UBN2, UPF1, UPF3B, URI1, USP43, VCL, VIM, VPS54, WASHC2C, WDR20, WDR33, WDR44, WDR7, WIZ, WRAP53, WWC1, YBX3, YTHDC2, ZC3HAV1, ZNF106, ZNF185, ZNF219, ZNF526, ZNF704
Column: pnas.2412990122.sd02.xlsx-IFNw_30min_PHOSPHO-GENE_NAMES

Genes (459): ABCC1, ABCC2, ABCC3, ACIN1, ADCY6, ADD2, ADRM1, ADSL, AEBP2, AFAP1, AFDN, AGFG1, AHCTF1, AHNAK, AHNAK2, AKAP12, AKAP13, ALKBH5, ANKIB1, ANKLE2, ANLN, ANXA2, AP2B1, ARFGAP2, ARHGAP1, ARHGAP12, ARHGAP21, ARHGAP39, ARHGAP5, ARHGEF11, ARHGEF12, ARHGEF28, ASH1L, ATG13, ATG2B, ATP2B1, ATRX, ATXN2, BAD, BAG3, BAZ1A, BAZ1B, BCAR3, BCAS3, BCL3, BCLAF1, BCLAF3, BRAF, BUB1, C2CD5, CAAP1, CAMK2D, CAMSAP2, CANX, CAP1, CARMIL1, CAVIN2, CCDC6, CCDC86, CCDC88A, CCNL1, CCNYL1, CD2AP, CDC23, CDC5L, CDCA3, CDCA5, CDK13, CDKL5, CEP170, CEP170B, CEP55, CHAF1A, CHAMP1, CHD3, CHD8, CHD9, CIC, CLASP2, CLIP1, CNOT12, CPEB4, CPSF7, CRYBG3, CTCF, CTPS1, CTTN, DAXX, DBNL, DCP1A, DCP1B, DDX21, DENND4C, DENND5A, DGCR8, DHX29, DIDO1, DKC1, DLG5, DLGAP4, DMTN, DNM1, DOCK5, DOT1L, DTL, DYNC1LI1, EDC3, EGFR, EHBP1L1, EIF3A, EIF3G, EIF4B, EIF4EBP1, EIF4G1, EIF5B, EML3, EML4, EPB41L1, EPB41L2, EPHA2, EPS15, ERBB2, ERBIN, ERC1, ERF, ESCO2, ESYT1, EVL, EXOC4, F11R, FARP2, FBXO38, FGD6, FHOD1, FKBP15, FMNL1, FNBP1, FOSL2, FOXK1, FOXK2, FXR2, GARRE1, GBF1, GFPT1, GFPT2, GIGYF1, GIGYF2, GNL1, GOLGA4, GPALPP1, GPATCH8, GSE1, GSK3A, GSK3B, H1-3, H1-5, HDAC1, HDGFL2, HELZ, HLA-A, HMGA1, HNRNPC, HNRNPLL, HPS5, HSPB1, ILF3, IRS1, IRS2, ITGAV, ITGB1, ITPRID2, JCAD, KANK1, KANK2, KANSL3, KAT6A, KIDINS220, KIF13A, KIF18B, KIF23, KIF4A, KLC4, KLF10, KMT2A, KMT2D, LARP1, LARP7, LCOR, LIMA1, LIMCH1, LIMD1, LMNA, LMO7, LPIN2, LRWD1, LSM11, LSM14A, LUZP1, MAF1, MAP1B, MAP3K4, MAP7, MAP7D1, MARCKS, MAST2, MASTL, MATR3, MAVS, MCM3AP, MEF2D, MEPCE, MICALL1, MIDEAS, MINK1, MISP, MKI67, MLPH, MPDZ, MPHOSPH8, MPRIP, MTCL1, MTDH, MTFR1, MTSS2, MTUS1, MYBBP1A, MYC, MYO1E, MYO9B, NAA10, NAV1, NAV3, NBEAL2, NCAPG, NCK1, NCOA3, NCOA6, NDRG1, NDRG3, NEDD4L, NELFE, NFATC2IP, NFIL3, NHERF1, NHSL1, NHSL3, NIFK, NIPBL, NOLC1, NOP2, NOP56, NSD2, NUCKS1, NUCLEOLIN, NUFIP2, NUMA1, NUP133, NUP153, NUP188, NUP93, OSBPL8, PABIR1, PACS1, PAICS, PAK4, PANK2, PARD3, PARP12, PARP4, PATL1, PCBP1, PCIF1, PCM1, PDCD4, PDE4B, PDS5B, PEA15, PFKFB3, PHC1, PHIP, PHKA2, PI4KA, PKN1, PKP4, PLCH1, PLEC, PLEKHA3, PLEKHG3, PNISR, POLR1G, POM121, PPP1R3D, PPP4R3A, PPP6R1, PRAG1, PRKAR2A, PRKRA, PROSER2, PRP4K, PRPF3, PRPF31, PRPF40A, PRR5, PRRC2A, PRRC2B, PRRC2C, PSIP1, PSMF1, PTDSS1, PTK2, PUM2, PXN, R3HDM2, RAB11FIP5, RAB3GAP1, RAD18, RAF1, RAI14, RALGAPA1, RALGPS2, RANBP1, RANBP3, RB1, RBBP6, RBM14, RBM15B, RBM34, REPS1, RFFL, RFX7, RHBDF2, RICTOR, RIF1, RNF20, RPS6, RPS6KA4, RRAS2, RRP1B, RSL1D1, RTN4, SACK1G, SACS, SAMD11, SAMD4B, SART1, SCAF1, SCAND1, SCRIB, SEC16A, SEPTIN9, SERBP1, SETD2, SF1, SH3BP4, SH3BP5L, SH3PXD2A, SHB, SIPA1L3, SIRT6, SLC16A1, SLC38A1, SLC4A2, SLC4A7, SLC9A1, SMARCC2, SMC3, SMG6, SNRPA1, SNTB2, SORBS3, SPAG9, SPAST, SPTBN1, SRCAP, SRPK2, SRRM1, SRRM2, SRSF2, SRSF6, SSB, SSRP1, STAT1, STAT3, STAT5B, STK3, STK39, STMN1, SUDS3, SVIL, SYNRG, SZRD1, TAF12, TANC2, TBC1D10B, TBC1D2B, TBC1D4, TBC1D5, TBC1D9B, TCF12, TEX2, TGOLN2, THRAP3, TJP1, TK1, TKT, TMEM51, TMF1, TNRC18, TNRC6B, TNS3, TOM1, TOP2A, TOP2B, TOR4A, TP53BP1, TP53BP2, TPD52L2, TRA2A, TRERF1, TRIM33, TRIM47, TRIO, TRIP10, TRIP12, TTC7A, TWF1, U2AF2, UBR4, UBR5, ULK1, UPF3B, URI1, USP39, USP43, VIM, WASHC2A, WASHC2C, WDR62, WIPI2, WNK1, WWC1, YAP1, ZBTB7A, ZC3H11A, ZC3H18, ZC3H4, ZC3HAV1, ZC3HC1, ZCCHC8, ZDHHC5, ZFHX3, ZFR, ZMYND8, ZNF280D, ZNF609, ZNF687, ZNF787, ZZEF1, ZZZ3
Column: pnas.2412990122.sd02.xlsx-IFNw_90min_PHOSPHO-GENE_NAMES

Genes (195): ABCC2, ACIN1, ACLY, ADNP, AHNAK, AKAP11, AKAP9, AKIRIN2, ANXA2, AP3D1, ARHGAP1, ARHGAP21, ARHGAP29, ARL6IP4, ASAP1, ASXL2, ATRX, ATXN2, BAD, BCL3, BCLAF1, BCOR, BRD8, C19orf33, CAMK2D, CARMIL1, CBX6, CBX8, CCNL1, CD2AP, CDK12, CDK13, CDKL5, CENPC, CEP170B, CETN2, CHD8, CNOT12, CPSF7, DCLRE1C, DDX21, DGCR8, DIDO1, DRC8, DTX3L, EGFR, EHBP1L1, ELF4, EPB41L1, EPHA2, FHIP1B, FIP1L1, FLNA, FNDC3B, FOSL2, GALNT7, GATAD2A, GPATCH8, GSK3B, HDGFL2, HELZ, HNRNPC, HNRNPK, HP1BP3, IL6ST, ILF3, INAVA, IRF2BP2, IRS2, IWS1, KANK1, KDM2A, KIF13B, KIFC3, KSR1, LARP4, LMO7, LRRFIP1, LUZP1, MAP1B, MAP4, MAP7D1, MAP7D3, MCM2, MCM3AP, MCRIP1, MED1, MICAL3, MIDEAS, MLPH, MPHOSPH8, MTUS1, MYCBP2, MYO1E, NAB2, NCKAP5L, NDUFV3, NEDD9, NFRKB, NOP58, NR3C1, NUCKS1, OGFR, OSBPL1A, OSBPL8, PANK2, PARP12, PDS5B, PHLDB2, PHRF1, PI4KB, PKN2, PLEKHA5, PLEKHG2, PLEKHG3, PML, PMS2, PNISR, PNN, POLR1F, POLR1G, PPFIA1, PPP1R11, PRKAR2A, PRPF38B, PTDSS1, RAB11FIP5, RAI14, RALGPS2, RANBP2, RB1CC1, RBBP6, RBM26, RBM39, REPS1, RPS6, RSL1D1, RSRC2, SAMHD1, SART1, SCAF1, SEMA4B, SH3BP4, SLC19A3, SLC4A2, SLX4, SNIP1, SNX17, SON, SP100, SP110, SPAG9, SPTAN1, SRPRA, SRRM1, SRRM2, SSB, STAT1, STAT3, STIM1, SURF6, SVIL, SYNRG, SZRD1, TACC1, TAF3, TBC1D14, TBC1D2B, TCF7L2, TCOF1, TFPT, TMEM51, TMPO, TNS4, TOPORS, TRAFD1, TRIP12, TSLIG2, TXLNA, ULK1, USP32, VIM, WASL, WEE1, YAP1, YTHDC2, ZC3H13, ZC3H18, ZC3H4, ZC3HAV1, ZNF318, ZNF638, ZNF800, ZRANB2, ZZEF1
Column: pnas.2412990122.sd02.xlsx-IFNw_4h_PHOSPHO-GENE_NAMES

Genes (108): ADD2, AFF1, AKAP12, AKT1S1, ALS2, ARHGEF16, BPTF, CDC42EP4, CHAMP1, CHD3, CNOT12, COPB2, CRTC3, DDX50, DROSHA, EIF4B, EPB41L1, FHOD1, G6PD, GAS2L1, GATAD2B, GCLC, GIT1, GTSE1, HACD3, HERC1, HSPB1, IGFBP3, INCENP, JUND, LIG1, LRP6, MAP4, MAP7, MARCKS, MARCKSL1, MED1, MICAL3, MSL3, MTCL1, NBAS, NCOR1, NDRG3, NGDN, OSMR, PABIR1, PACS2, PGK1, PHLDB2, PKP2, POLA2, PRKRA, PRPF31, PRRC2A, PTPN23, PUM1, RAB6A, RACGAP1, RALBP1, RALGAPB, RAPGEF6, RAPH1, RAVER1, RBM12B, RIOK1, RNF214, RPRD2, RPS6KB1, RREB1, RSPO3, SCRIB, SDAD1, SF3B1, SH3BP4, SHTN1, SLF2, SLK, SNX3, SOX13, SRRT, SRSF11, SSH3, STAT1, STAT3, STAT5B, SYNPO, TBC1D10B, TBC1D2B, TFIP11, TGOLN2, TGS1, TIMELESS, TMPO, TNRC6B, TOR1AIP1, TPX2, TSC2, TUBA1B, UGDH, USP9X, WASHC2A, WRAP53, YTHDC2, ZC3HAV1, ZFC3H1, ZFYVE19, ZMYM2, ZNF446
Column: pnas.2412990122.sd02.xlsx-IFNg_30min_PHOSPHO-GENE_NAMES

Genes (384): ABCC2, ABLIM1, ACIN1, ADD2, ADSL, AFDN, AGFG1, AHNAK, AHNAK2, AKAP12, AKAP13, AKAP8, AKT1S1, ALKBH5, ALS2, AMBRA1, ANAPC1, ARHGAP21, ARHGAP35, ARHGAP39, ARHGAP5, ARHGEF11, ARHGEF12, ARHGEF18, ARHGEF26, ASH1L, ATG2B, ATP2B1, ATRX, ATXN2, BAG3, BANF1, BAZ1A, BAZ1B, BCAR3, BCR, BICC1, BRAP, C2CD3, C2CD5, CAAP1, CAMSAP2, CANX, CASC3, CAST, CCDC88A, CCDC97, CDC5L, CDCA3, CDK11B, CDK12, CDK13, CEP170, CFL2, CHAMP1, CHCHD3, CHD3, CIT, CLASP2, CLIP1, CLK3, CNKSR2, CNOT12, COIL, CPSF7, CTCF, CTNNA1, CTNND1, CTTN, DAP, DBNL, DCP1A, DCP1B, DDX20, DDX3X, DDX54, DDX55, DEK, DHX16, DHX9, DKC1, DNM1, DNMBP, DNTTIP2, DOCK7, DPYSL2, DYNC1LI1, EDC3, EGFR, EIF3CL, EIF3L, EIF4G1, EIF5B, EMSY, ENAH, ENO1, EPB41L1, EPB41L2, EPHA2, EPN1, EPS15, EPS8L2, ERBIN, ERC1, ESCO2, ESYT1, EVL, EXOC4, FAM117B, FANCI, FARP1, FASN, FCHO2, FERMT2, FGD6, FIP1L1, FLNA, FLYWCH1, FNBP1L, FOSL2, FOXK1, FOXK2, FRA10AC1, FYRD1, GAPDH, GAPVD1, GARRE1, GCFC2, GOLGA4, GPBP1, GRIPAP1, GSK3A, GSK3B, GTF3C1, H1-5, HDGFL2, HDLBP, HELB, HELLS, HELZ, HERC2, HMGA1, HNRNPD, HNRNPLL, HNRNPU, HPS5, HSPB1, HTATSF1, HTT, ILF3, IRS1, IRS2, ITGAV, KANK2, KANSL3, KAT6A, KCMF1, KIF13B, KIF18B, KIF21A, KIF23, KNOP1, KPNA4, LARP1, LASP1, LIG1, LIMCH1, LRBA, LRRFIP2, LRWD1, LSM14A, MAF1, MAP1B, MAP1S, MAP3K7, MAP4K4, MAP7D1, MARK3, MASTL, MAVS, MCM6, MED14, MEF2D, MICAL3, MISP, MKI67, MLPH, MOCS2, MORC2, MPHOSPH8, MPZL1, MTMR10, MTSS2, MYBBP1A, NAF1, NCOR2, NDRG3, NELFE, NFIC, NHSL1, NIBAN2, NIPBL, NKAP, NOP2, NOP56, NPM1, NUCKS1, NUCLEOLIN, NUMA1, OCLN, OFD1, OSBP, PABIR1, PALLD, PANK2, PARD3, PARVA, PCBP1, PCIF1, PCM1, PDCD4, PDE4D, PDS5A, PDS5B, PELP1, PGAM1, PHACTR4, PHF2, PHIP, PHKB, PI4K2A, PKN1, PKP3, PLCD3, PLEKHA3, PLEKHG3, PML, PNISR, PNKP, PNN, POLA2, POLR2A, POM121C, POP1, PPIL4, PPIP5K2, PPP6R1, PRAG1, PRKAR1A, PRKAR2A, PROSER2, PRPF3, PRPF31, PRRC2B, PSIP1, PTGES3, PTRH2, PXN, RAB3GAP1, RABGAP1, RAD18, RAD51AP1, RAI1, RAI14, RANBP2, RAPGEF6, RBM12B, RBM14, RBM25, RBM33, RBM5, RBMX, RBMXL1, RFC1, RICTOR, RIF1, RNF213, RPP38, RPRD2, RPS5, RPS6, RRP12, RRP1B, RSF1, RSL1D1, RTN4, S1PR3, SACK1G, SACK1H, SAP30BP, SCAF1, SCAP, SDAD1, SEPTIN9, SERBP1, SF1, SF3B1, SF3B2, SGPP1, SH3BP5L, SH3KBP1, SHANK2, SIN3A, SIPA1L2, SIPA1L3, SKIC2, SLC20A2, SLC9A1, SMAP2, SMARCA2, SMARCAD1, SMG6, SNRPA1, SNTB2, SP1, SPEN, SPINDOC, SPP1, SPTBN1, SRCAP, SRRM1, SRRM2, SRSF11, SRSF6, SSH3, SSRP1, STAT1, STAT3, STAT5B, STK39, STMN1, STRN, SYNM, SYNPO, SYNRG, TACC2, TACC3, TANC2, TAOK3, TBC1D17, TBC1D9B, TCF12, TCOF1, TEX2, THRAP3, THUMPD1, TK1, TMEM132A, TMEM51, TMF1, TNS3, TOP2A, TP53BP1, TRA2A, TRIM24, TSC2, TSLIG2, TTK, TUBA1A, TUBA4A, UBR4, UBXN1, ULK1, UNK, UPF3B, URI1, USP9X, UTP3, VDAC1, VPS50, WASHC2C, WNK1, WRAP53, WWC1, YAP1, ZC3H13, ZC3H15, ZC3H18, ZDHHC5, ZFR, ZFYVE19, ZNF148, ZNF687, ZZEF1
Column: pnas.2412990122.sd02.xlsx-IFNg_90min_PHOSPHO-GENE_NAMES

Genes (225): ABCC1, ABCC2, ACIN1, ADAM10, AFF4, AHNAK, AHNAK2, AJUBA, AKIRIN2, ANAPC1, ANKHD1, ANKLE2, AP3B1, AP3D1, ARFGAP1, ARHGAP12, ARHGAP21, ARK2N, ARL6IP4, ATN1, BCLAF1, BCOR, BICC1, BMP2K, BPTF, BRD3, C19orf33, C19orf47, C1orf35, CALD1, CAV2, CAVIN1, CCDC88A, CCNL1, CD2AP, CDC42EP4, CDKL5, CNOT12, CTPS1, CTR9, CTTN, DDX24, DDX39A, DENND4C, DIDO1, DLG5, DNMT1, DPYSL2, DRC8, DST, DTX3L, EFHD2, EGFR, EHBP1, EIF4G3, EPB41L2, ERBB2, ERRFI1, EVC, FCHO2, FHIP1B, GALNT7, GATAD2A, GFPT2, GIT2, H1-4, HELZ, HIVEP1, HNRNPC, HP1BP3, HTATSF1, INO80C, IQGAP1, IRF2BP2, KIF13B, KIRREL1, KMT2B, KNOP1, KSR1, LARP6, LIMCH1, LIN37, LLGL2, LSR, LUC7L, LUZP1, MAP3K21, MAP4, MAP7D1, MARCKS, MCM3AP, MED1, MIA2, MICAL3, MICALL1, MIDEAS, MPDZ, MTSS2, MYC, MYCBP2, NAB2, NCOA2, NDUFV3, NEDD9, NEK4, NKAP, NOLC1, NOP56, NRBP1, NRG1, NUCKS1, NUMA1, NUP214, OFD1, OSBPL11, PAK1, PALLD, PARP12, PBRM1, PCDH9, PCM1, PDE4B, PHACTR4, PHF6, PHKB, PHLDB1, PHRF1, PIP4K2B, PKN2, PLEC, PLEKHA6, PML, PNN, PPFIBP2, PPIG, PPP1R3D, PPP1R9A, PPP2R5D, PRAG1, PRP4K, PRPF38B, PTDSS1, PTK2, RAB11FIP1, RAI1, RB1, RBBP6, RBL1, RBM6, RCOR1, REPS1, RPS6, RSL1D1, SACK1G, SACS, SEC16A, SEPTIN6, SF1, SF3A1, SF3B1, SF3B2, SH3BP4, SHANK2, SIRT6, SLC19A3, SLC29A1, SNIP1, SNRPA1, SNW1, SON, SOS1, SP110, SPAG9, SPEN, SRGAP2, SRPK2, SRRM1, SRRM2, SRSF4, SRSF6, STAT1, STAT3, STK39, SUDS3, SYNPO, TBC1D14, TBC1D4, TBC1D5, TCEA1, TCEAL3, TCOF1, THRAP3, TMPO, TNS4, TOE1, TOP2A, TRAFD1, TRIM28, TRIM3, TRIP12, TSC1, UBE2O, UBXN1, ULK1, USP1, USP54, UTP14A, VAMP4, WASL, WEE1, WIZ, XPC, YAP1, ZC3H13, ZC3H4, ZC3HAV1, ZDHHC18, ZDHHC5, ZNF217, ZNF318, ZNF768, ZNF800, ZRANB2, ZRSR2, ZZEF1
Column: pnas.2412990122.sd02.xlsx-IFNg_4h_PHOSPHO-GENE_NAMES

Genes (200): AAK1, ACBD5, AFDN, AHNAK, AKAP12, AKT1S1, APC, AREL1, ARHGEF16, ARHGEF17, ARHGEF2, BAG3, BAG6, BCKDHA, BCLAF1, BRD2, BRD4, CAMSAP1, CAVIN1, CCAR2, CCDC86, CD2AP, CD99, CDC42EP4, CDK16, CDK9, CDR2L, CEP170, CHAF1A, CHAMP1, CHD3, CLIP1, CNN3, CNOT12, CRTC1, CRTC3, CTNND1, CTTNBP2NL, DDX21, DDX39B, DDX42, DIDO1, DNTTIP2, EHMT2, EIF2S2, EIF3A, EIF3B, EIF4B, EPS15, F11R, FAM117B, FAM53C, FHOD1, GCLC, GIT1, GPN1, GPRIN1, GTSE1, H1-3, HDGFL2, HIRIP3, HNRNPC, HNRNPLL, HOMEZ, HSPB1, HSPBP1, HTT, HUWE1, IKBKG, INCENP, KAT8, KDM1A, LARP1, LARP4B, LASP1, LIG1, LIMD1, LRP6, LRRC41, LRWD1, LUC7L2, MACF1, MAP1B, MAP4, MAP7, MAP7D1, MAP7D3, MAPK6, MARCKS, MARCKSL1, MCM3, MED1, MET, MISP, MLLT6, MPRIP, MSANTD3, MSL3, MTSS2, NCAPG, NCOA7, NCOR2, NDUFV3, NFAT5, NFIC, NHERF2, NHSL1, NHSL3, NIPBL, NPM1, NUMA1, NUP153, NUP214, NUP35, ORC1, ORC2, OTUD5, PABIR1, PACS2, PARP4, PCM1, PCNP, PLEKHA6, PLEKHG2, POGZ, PROSER2, PRPF38B, PRPF6, PRRC2C, PSMD1, PSMD4, PTPN23, PWP1, PYGO2, R3HDM1, RAI1, RALGPS2, RAPGEF2, RAPH1, RB1, RBM10, RBM15, RBM8A, RIF1, RPLP0, RPRD2, RPS6KB1, RSRC2, RTN3, SAP130, SCN2A, SENP3, SEPTIN9, SF3B1, SH3BP4, SH3KBP1, SLAIN2, SLF2, SMPD4, SNW1, SNX12, SNX3, SPAG9, SPEN, SQSTM1, SRRM1, SRRM2, SRRT, SRSF11, SSH3, SSRP1, STAT1, STAT3, STAT5B, STK3, STK39, SUPT6H, SYNM, SYNPO, TACC2, TEPSIN, TFIP11, THRAP3, TMPO, TNS3, TPX2, TRAPPC12, UBA1, UBE2O, URI1, USP42, WASHC2A, YBX1, ZC3H13, ZC3HAV1, ZFYVE19, ZMYM2, ZNF106, ZNF219, ZNF318
Column: pnas.2412990122.sd02.xlsx-IFNl1_30min_PHOSPHO-GENE_NAMES

Genes (877): AAAS, AAK1, ABCC1, ABCC2, ABCC4, ABLIM1, ACACA, ACBD5, ACIN1, ACLY, ADAR, ADCY6, ADD2, ADNP, ADRM1, ADSL, AEBP2, AFDN, AFF4, AGFG1, AHCTF1, AHNAK, AHNAK2, AKAP10, AKAP12, AKAP13, AKIRIN2, AKR1C1, AKR1C3, AKT1S1, ALDH1A1, ALKBH5, ALS2, AMBRA1, ANAPC1, ANKHD1, ANKIB1, ANKRD17, ANKS1A, ANXA2, APC, ARAF, ARFGAP1, ARFGAP2, ARFGEF1, ARFGEF2, ARHGAP12, ARHGAP21, ARHGAP35, ARHGAP39, ARHGAP5, ARHGEF1, ARHGEF11, ARHGEF12, ARHGEF18, ARHGEF2, ARHGEF26, ARHGEF7, ARL6IP4, ASH1L, ATAD2, ATF7, ATF7IP, ATG13, ATG2B, ATN1, ATP13A1, ATP1A1, ATP2A2, ATRX, ATXN2, ATXN2L, BACC1, BAG3, BAG6, BAIAP2, BAIAP2L1, BANF1, BASP1, BAZ1B, BAZ2A, BCAR3, BCL2L12, BCL9L, BCLAF1, BICC1, BIRC6, BMS1, BOD1L1, BOLA1, BPTF, BRAF, BRD2, BRD8, BUD13, C19orf33, C19orf47, C1QBP, C2CD3, C2CD5, CAD, CAMK2D, CAMSAP1, CAMSAP2, CANX, CAPRIN1, CAPZA2, CARS1, CASC3, CAST, CBX4, CBX5, CBX6, CCDC6, CCDC86, CCNH, CCNYL1, CD2AP, CDC40, CDC42EP4, CDCA2, CDCA3, CDK11A, CDK11B, CDK12, CDK13, CENPB, CENPC, CEP170, CEP170B, CEP55, CFL1, CFL2, CHAF1B, CHAMP1, CHCHD3, CHD3, CHD4, CHORDC1, CHTF18, CIC, CIT, CLASP1, CLASP2, CLCC1, CLIP1, CLK2, CLK3, CNKSR2, CNOT12, CNOT2, CNOT4, COIL, COPA, CPEB4, CPSF7, CRAMP1, CREBZF, CRK, CRTC1, CRTC2, CSDE1, CSNK1G3, CTCF, CTDSPL2, CTNNA1, CTNND1, CTPS1, CTTN, CTU2, CUL4B, CWC22, CXADR, CYB5B, DAXX, DBN1, DBNL, DCAF10, DCBLD2, DCDC2, DCLRE1C, DCP1A, DCP1B, DCTPP1, DDI2, DDX3X, DDX46, DDX50, DDX51, DDX54, DDX55, DDX59, DENND1A, DENND4C, DENND5A, DGCR8, DHX16, DHX9, DKC1, DLG5, DLGAP5, DMTN, DMXL1, DNM2, DNTTIP2, DOCK10, DOCK5, DOCK7, DONSON, DPYSL2, DTD1, DYNC1LI1, DYNC1LI2, EDC3, EDC4, EEF2K, EGFR, EGLN1, EIF2S2, EIF3CL, EIF4B, EIF4G1, EIF5B, ELF1, ELF4, EMD, EML4, EMSY, ENSA, EP400, EPB41L1, EPB41L2, EPHA2, EPN1, EPN2, EPRS1, ERBIN, ERC1, ERCC6, ERCC6L, ERF, ESCO2, ESF1, ESYT1, ESYT2, EVL, EXOC4, EYA4, EZH2, FAM114A2, FAM117B, FAM177A1, FAM53C, FAM76B, FARP2, FASN, FAT1, FCHO2, FERMT2, FGD6, FHIP1B, FIP1L1, FKBP15, FLII, FLNA, FLYWCH1, FMNL1, FNBP1L, FNDC3B, FOSL2, FOXK1, FTSJ3, FYRD1, G3BP2, GAPDH, GAPVD1, GARRE1, GAS2L1, GATAD2B, GBF1, GCFC2, GFPT1, GIGYF1, GIGYF2, GIT1, GLCE, GNL1, GOLGA4, GOLM2, GON4L, GPATCH8, GPRC5B, GPS1, GRB7, GRIPAP1, GSK3A, GSK3B, GTF2I, GTF3C1, H1-3, H1-4, H1-5, HACD3, HADHA, HASPIN, HAUS6, HCFC1, HDAC7, HDGFL2, HDLBP, HELB, HELLS, HELZ, HEXIM2, HIRIP3, HJURP, HMGA1, HMGCS1, HMGN1, HNRNPA1, HNRNPA2B1, HNRNPA3, HNRNPAB, HNRNPK, HNRNPU, HNRNPUL1, HNRNPUL2, HSPA1A, HSPA4, HSPA8, HUWE1, IBTK, IFT38, IGF2R, IL6ST, INAVA, INF2, IQGAP3, IRF2BP2, IRS1, IRS2, ITGAV, ITPRID2, ITSN2, JMY, JUP, KANK1, KANK2, KANSL1, KANSL3, KAT6A, KCMF1, KDM2A, KDM5A, KHDC4, KIAA1671, KIDINS220, KIF13A, KIF18B, KIF21A, KIF23, KIF4A, KLC1, KLC2, KLC4, KLF16, KMT2A, KMT2B, KMT2D, KPNA4, KRI1, LARP1, LARP1B, LARP4, LARP4B, LARP6, LASP1, LCOR, LEMD3, LEO1, LIMCH1, LIMD1, LMNA, LMNB1, LMNB2, LMO7, LRP6, LRRFIP2, LRWD1, LSM14A, LSR, LUC7L, MACF1, MACROH2A1, MADD, MAF1, MAP1A, MAP1B, MAP1S, MAP3K20, MAP3K21, MAP3K7, MAP3K9, MAP4, MAP4K5, MAP7, MAP7D1, MAP7D2, MAPK3, MAPRE2, MARCKS, MARCKSL1, MARK2, MARK3, MAST2, MASTL, MAVS, MCM2, MCM3AP, MCM5, MCM6, MCRS1, MECP2, MED1, MED14, MFF, MGA, MIA2, MICAL3, MID1, MISP, MKI67, MLPH, MPHOSPH8, MPRIP, MPZL1, MTCL1, MTDH, MTMR10, MTMR3, MTSS2, MTUS1, MYBBP1A, MYO18A, MYO1C, MYO9B, NAB2, NACA, NAP1L1, NAV3, NBEAL2, NCAPD2, NCAPG, NCK1, NCKAP5L, NCOA3, NCOA7, NCOR1, NDE1, NDRG1, NDRG3, NEDD4L, NELFE, NF1, NFIC, NFX1, NHS, NHSL1, NHSL3, NIBAN2, NONO, NOP2, NOP53, NOP56, NOP58, NOSIP, NPM1, NR3C1, NRBP1, NSD1, NSFL1C, NSRP1, NSUN2, NUCLEOLIN, NUFIP2, NUMA1, NUMB, NUP107, NUP153, NUP188, NUP214, NUP88, NUP98, OFD1, OGFR, OPTN, OSBP, OSBPL10, OSBPL8, OTUD4, OXSR1, PABIR2, PAICS, PAK4, PALB2, PALLD, PALM, PANK2, PARD3, PARN, PARP4, PCBP1, PCM1, PCYT1A, PDCD4, PDCD5, PDE4B, PDE4D, PDHA1, PDS5B, PEA15, PEAK1, PELP1, PFDN5, PFKFB3, PFKP, PHACTR2, PHACTR4, PHC3, PHF12, PHF14, PHF2, PHF8, PHIP, PHLDB2, PI4K2A, PI4KB, PIAS1, PIKFYVE, PKM, PKP3, PKP4, PLCB3, PLCD3, PLCH1, PLEC, PLEKHA6, PLEKHG2, PLEKHG3, PLEKHM3, PNKP, PNN, POGZ, POLDIP3, POLR1G, POLR2A, POLR3E, POM121C, POP1, POU2F1, PPAN, PPFIA1, PPFIBP1, PPFIBP2, PPIL4, PPIP5K2, PPM1H, PPP1R10, PPP1R12A, PPP1R12C, PPP1R14A, PPP1R18, PPP1R9A, PRAG1, PRCC, PRDM2, PRKAB2, PRKAR1A, PRP4K, PRPF3, PRPF31, PRR12, PRRC2A, PRRC2B, PRRC2C, PTGES3, PTK2, PTK2B, PTPN12, PTPN13, PUM2, PURB, PXN, R3HDM2, RAB11FIP5, RAB12, RAB6A, RABGAP1, RABL6, RACGAP1, RAD18, RAD23A, RAD9A, RAI1, RAI14, RALBP1, RALGAPA1, RALGAPA2, RALGPS2, RANBP1, RANBP10, RANBP2, RANBP3, RAPGEF2, RAPH1, RB1, RB1CC1, RBBP6, RBM12, RBM14, RBM15, RBM17, RBM25, RBM5, RBMS2, RBMX, RBMXL1, RC3H1, RECQL5, RELCH, REPS1, RETREG2, RFC1, RFFL, RHPN2, RICTOR, RIF1, RING1, RMDN3, RNMT, RPLP0, RPRD1B, RPRD2, RPS27, RPS3, RPS3A, RPS5, RREB1, RRP1B, RRP8, RSF1, RSL1D1, RSRC2, RTN4, SACK1G, SAFB, SAP30BP, SART3, SASH1, SCAF1, SCAF4, SCRIB, SDAD1, SEC16A, SENP3, SF1, SF3B1, SFPQ, SGPP1, SH3BP4, SH3KBP1, SH3PXD2A, SH3RF1, SHANK2, SHB, SHROOM3, SIN3A, SIPA1L1, SIPA1L2, SIPA1L3, SKIC2, SLC12A6, SLC16A1, SLC3A2, SLC4A7, SLK, SLX4, SMAP2, SMARCA5, SMARCAD1, SMC3, SMC4, SMCR8, SMG9, SMN1, SNAP23, SNRPA1, SNTB2, SON, SORBS3, SP1, SP100, SPAG9, SPECC1, SPEN, SPTAN1, SPTBN1, SQSTM1, SRCAP, SRGAP2, SRPK2, SRRM1, SRRM2, SRRT, SRSF11, SRSF6, SSB, SSH3, SSRP1, SSX2IP, STAT3, STAU1, STMN1, STRAP, STRN, STRN3, STT3B, SUGT1, SUPT5H, SURF6, SVIL, SYAP1, SYNM, SYNPO, SYNPO2, SYNRG, TACC2, TACC3, TAF12, TAF15, TAF6, TANC1, TAOK1, TASOR, TBC1D10B, TBC1D15, TBC1D17, TBC1D2, TBC1D23, TBC1D5, TBC1D9B, TCEA1, TCF12, TCOF1, TCP1, TEX2, TGFB1I1, THRAP3, TICRR, TJP1, TK1, TLE3, TMCC1, TMEM132A, TMEM238, TMEM51, TMEM94, TMF1, TMPO, TNIP1, TNRC18, TNRC6A, TNS3, TOE1, TOP2A, TOP2B, TOR1AIP1, TP53BP1, TP53BP2, TPD52, TPD52L2, TPI1, TPT1, TPX2, TRA2A, TRA2B, TRAFD1, TRIM16, TRIM24, TRIM33, TRIM47, TRIP11, TRIP12, TSC1, TSC2, TTC7A, TUBA1A, UBA1, UBA2, UBAP2L, UBE2O, UBE4B, UBN1, UBN2, UBR4, UCKL1, UGP2, UIMC1, ULK1, UNK, UPF3B, USP1, USP15, USP20, USP34, USP6NL, USP8, USP9X, UTP20, VAMP3, VCL, VDAC1, VDAC2, VIM, VIRMA, VPS54, WAC, WASHC2A, WASHC2C, WDHD1, WDR43, WDR44, WDR62, WDR7, WDR75, WIPF2, WIPI2, WIZ, WNK1, WTAP, XRCC1, XRN2, YAF2, YAP1, YBX1, YBX3, YLPM1, YTHDC1, YTHDC2, ZBTB21, ZC3H12A, ZC3H13, ZC3H15, ZC3H18, ZC3H4, ZC3HAV1, ZC3HC1, ZCCHC8, ZCRB1, ZDHHC18, ZDHHC5, ZFHX3, ZFYVE19, ZMYM2, ZMYND8, ZNF106, ZNF148, ZNF185, ZNF280D, ZNF318, ZNF446, ZNF574, ZNF609, ZNF652, ZNF687, ZNF768, ZZEF1
Column: pnas.2412990122.sd02.xlsx-IFNl1_90min_PHOSPHO-GENE_NAMES

Paper: PMC12002234 (part 2 of 6)
